Paper: PMC8416315
Source: Rummagene, which extracts columns of genes from supplementary tables. Genes are given as human symbols even where the study used another organism, and not in the table's order.

Column: DataSheet1.docx-0-Target_gene_human
Caption: Click here for additional data file
Genes (7): TUBB SREBF1 FASN CEBPA RPL13A PPARG ADIPOQ
